Paper: PMC9399257
Gene lists read by software from the paper's tables and supplementary files (Rummagene). Names were converted to human gene symbols, whatever the organism studied; row order is not kept.

Column: mmc2.xlsx-Supplementary_Table_S1-Unnamed_3
Caption: Supplementary data 2
Genes (17): ATM, CARMIL1, DCAF4, MOB1B, MPHOSPH6, NAF1, PARP1, POT1, PRRC2A, RFWD3, RTEL1, SENP7, STMN3, TERF2, TERT, ZBTB46, ZNF208
